Paper: PMC7047177
Source: Rummagene, which extracts columns of genes from supplementary tables. Genes are given as human symbols even where the study used another organism, and not in the table's order.

Column: mmc1.docx-1-Table_S2_Summary_of_the_151_Candidate_surgery-associated_autoantigens_1
Genes (139): ABR, AKT2, ALKBH3, ALOX15B, ALX4, AMDHD1, ANKRD16, ANXA2, APOA5, ARHGAP15, BAG6, BAIAP2L1, BCAR1, BLOC1S2, C1QTNF7, CAPN2, CASP3, CAVIN2, CCDC6, CDC123, CDH12, CDHR1, CFAP298, CHRAC1, CKS2, COL5A2, COTL1, CPEB4, CPNE3, CRYM, CTNNAL1, DCDC2, DGKH, EIF4EBP1, ENO2, ENTHD1, EYA4, FCHSD2, GAR1, GNPDA2, GOLPH3L, GSN, HDAC6, HNRNPLL, HPCAL1, IFIT3, IL1RN, IL36RN, IMPA1, ING3, KCNK12, KCTD18, KHSRP, KLHL2, KYAT3, LETM1, LGMN, LRP11, LSP1, LUZP2, LYSMD4, MAPK1IP1L, METTL1, MTO1, MTURN, NASP, NINJ1, NR2C2AP, NT5DC1, NUDT1, NUP133, OLIG1, OR51F2, PALS1, PDCD2, PEF1, PIP4P1, PLP2, POLL, POLR2H, POTEB, POTEE, PPHLN1, PPM1B, PPP1R2B, PPP3R1, PRKRIP1, PSTPIP1, PTP4A1, PVALB, RAB5A, RAC1, RASL11B, RBBP7, RBP7, RECQL5, REEP4, RETREG3, RGS20, RGS4, RHOD, RHOQ, RND1, RPA4, RPL14, RPLP1, RPLP2, RWDD4, SELENBP1, SERPINB3, SFT2D2, SH3TC1, SIX5, SLC2A6, SNRPA, SPATA9, SPP1, SRSF3, SUDS3, SYS1, SYTL2, TALDO1, THOP1, TLK1, TMEM147, TMEM185B, TNIP1, TP53, TPD52L2, TRIM5, TRMT13, UBA2, UNC119, URB2, VWA5A, WARS1, YBX2, ZCCHC8, ZNF84
